Paper: PMC4629096
Gene lists read by software from the paper's tables and supplementary files (Rummagene). Names were converted to human gene symbols, whatever the organism studied; row order is not kept.

Column: main.nxml--Formulation
Caption: The effects of osmotic shock on provesicular formulations are presented in **Table 2**  Effect of osmotic shock on nateglinide provesicular formulationsPBS pH 7.4F1F2F3F4F5F6F7
Genes (5): ATP5PF, F7, F5, F2, F3
